Paper: PMC2854514
Source: Rummagene, which extracts columns of genes from supplementary tables. Genes are given as human symbols even where the study used another organism, and not in the table's order.

Column: Bar_SuppTable1.xls-Sheet1-Unnamed_2
Caption: bone marrow, 516 genes were up-regulated and 2107 were down-regulated in the MDS samples (**Supplementary Table 1**)  MDS (multiple groups) vs NBM mononuclear cells
Genes (1690): KIR3DL2, FOXE3, STAMBP, PSEN2, PCSK7, ANK1, LTK, STX18, SPG21, SLF2, ADCY1, GYS1, NMI, NIPAL3, FADS3, ZNF202, CKMT2, MRS2, ELOVL6, MSRA, NR4A1, CDK5R1, BNIP1, CEACAM6, SLC16A6, CALM1, NT5M, DHX40, IDH3B, NUDC, CBX8, ALDH1A1, TPD52, SMN1, LBH, LCK, GADD45G, B3GNT6, RBAK, GSTM2, RNASE6, MAD1L1, SLC44A4, PCM1, ZNF410, RAB33B, ABLIM1, RUNX1, RNASE4, SPTLC1, NSMF, C14orf132, P4HB, NRBF2, POLR1E, TCTA, SPIDR, GSPT2, CDC16, SSX2IP, PCDH11Y, ELF1, OBP2B, HSPA1L, RPL31, RAB13, ZFP36, NUCB2, PDE4D, ATXN7, GABPB2, LY9, RNH1, EPN1, HTATIP2, APC, TSPAN2, MACF1, RANBP2, UBN1, SNAPC1, MRPL52, CHD1L, POU2AF1, KSR1, UPK3A, SNCA, KIR2DL2, CUTC, MAP3K1, CHRNA4, DLG3, EHD1, ZNF44, NIPA2, ADAP2, TOB1, DRD2, CCT8L2, RLF, ANKH, KLRF1, SPEG, LCP2, NDUFS8, AKAP13, NFE2L2, SSRP1, ZC2HC1A, MAPKAP1, SLC23A2, STAB1, ANXA3, EMD, CPNE3, CD86, NDUFV1, IFITM3, CHIT1, PALM2AKAP2, DZIP3, EPS8L2, HLA-DPA1, ITGAM, API5, S1PR5, EIF4G2, ZBTB18, SLC39A6, IMPA1, KEL, PLCB1, BBS4, FARS2, MMP24, CD14, ARIH1, FGFR3, TDG, RPL5, DEFA4, DDAH1, RCHY1, PGAM1, RABGAP1, FOSL2, TRIB3, BRD1, CCDC47, NR3C1, SMARCB1, RANGAP1, EIF5, ADAM15, MS4A3, KCNN3, ACP6, SUPV3L1, TRIM38, MMP8, UBE3A, GPR183, TRAK2, SF1, ZFP36L2, SKIC3, SLC11A1, MR1, IDH2, TCN1, HS3ST3B1, CNTFR, GGA2, CLOCK, SLC14A1, KLHDC2, KLF3, EXT1, RABEP1, TRIOBP, ADD2, REC8, FBXO34, MED6, HLA-DRA, RGL2, DMTN, HMGA2, HNRNPC, MPRIP, GYPA, EMP3, ALG13, GJC2, GALNT11, MRPL57, TSC22D3, C5AR2, BCL2L1, CXCR2, ZMYM6, CD3E, DOCK10, PLD1, ABHD5, DPYSL2, PTP4A2, DNAJC10, TNFRSF1B, POLD3, TXN, CYB5A, CMTR1, PTK2, GFI1, ALAD, PKLR, TOR1AIP1, TXNRD2, UBAC1, CD55, CTNND1, COQ2, CD247, SMYD2, SHTN1, ATM, UBE2D2, PSMD13, CASP8, RIOK3, TMOD1, AK1, MUC3B, VAMP2, FHL3, ETS1, INPP4A, PGLYRP1, ZCCHC4, AEBP1, DLST, TNKS2, ALDH7A1, STK25, TUBB, PRDX6, CCT2, PSMC5, TMCC2, H2BC12L, RPF1, RHD, HSF2, CARS1, SCPEP1, AKAP7, SLC29A1, RASSF4, PLPP3, ARCN1, PEA15, ACO2, EIF2S3, GCNT3, SON, CSNK1A1, SLC4A1, CDK5RAP1, GLUD2, ITCH, TNFAIP6, RNF125, RAB33A, MICAL2, SYT11, YPEL5, DHRS7, C11orf24, CDK5, RER1, RAG2, TXK, ALMS1, TRIM13, RAD23B, NSUN5, MAP3K7, AP1M2, SH3GLB1, H2BC12, NPAT, CBX6, SLC11A2, PTX3, KDM5B, SMAD1, ZDHHC11, SKIC8, SRSF5, CDYL, BST1, ADAM28, DYRK2, MAN1C1, PLIN3, SUCLG1, RUFY2, CNNM3, H2AZ2, FNTA, GNAS, MPHOSPH8, HLA-DRB3, PTMA, RAB9A, LMNA, SPTB, SPINK4, ACTG1, CLDND1, ARC, PIGH, ST6GALNAC4, AZIN1, CHN2, SYK, TCF4, RTN4, RECQL, F2RL3, TRA2B, GCFC2, ATP6V0A1, CEACAM1, KIF3B, TRIM21, PAK1IP1, NCK1, ASGR2, CEP15, ELL3, HNRNPL, AP2A2, RAB5IF, AKR1C3, GALNT10, PDP1, FAM3C, FCER2, LAIR1, RNGTT, SLC27A2, KCNAB3, AGFG2, ZNF24, RAB4A, DCTD, H2AC16, VCP, CDK13, RHOBTB3, RBM26, PRNP, KIAA1614, GPLD1, IRF4, RGS3, GPRIN2, ITK, SPIB, PSMD2, AMD1, G6PD, NDUFB8, CTNNBL1, ADAM19, ATP6V1H, NAIP, MYO1C, CREM, MTMR12, CREBL2, HMGXB4, TRMT1L, HNRNPH1, CDC25A, TRDMT1, IKZF1, IMP3, EID1, PPP6R3, ATP1A1, SLC35D1, GRK3, UROS, FADS1, ACSL6, KIF5B, HP, IL1A, PPP1R12A, ZNF282, IL32, SORBS1, PSMD11, AKAP12, TAF7, HNMT, FGFR1, MIS12, ARID3B, DCTN4, ERI3, TMEM185B, YBX3, DENND4A, FBXO21, LEPROTL1, TRIM8, ITGAX, TRD, GRK6, NCOA2, TIMM23, MBTPS1, NPHP4, TGFBI, SUN1, H2BC5, TFB2M, PIGL, SPAG8, SS18, DHRS1, TRIT1, WDHD1, KIR2DS1, ACTN1, LUC7L, GLMN, DPM2, NCF4, AFG3L2, VIPR1, LILRB1, PASK, HSBP1, SLC6A3, PRPS1, GLRX2, OPN3, USP12, SLC7A7, ANXA11, AREG, SCAMP2, XPO7, DTNA, PINK1, ILF3, THBS1, SVIL, CYP2R1, LYL1, LEF1, ATP1B3, MCRS1, AMMECR1, LAMP2, PHF10, RIDA, HOXA7, CAST, PPP1R8, SH2D2A, AUTS2, TLE5, LAT, PRG3, FLOT1, ECSIT, GCN1, RIN3, NCBP2, SKIC2, ZNF318, KYNU, STX2, SRSF2, MEF2C, DPH5, CDCP1, DLG1, SLC26A4, ARHGDIB, RPL37A, QRSL1, CD72, SIRT5, SIVA1, IBTK, CRIPT, RAB2A, APC2, YME1L1, TRAFD1, UROD, SLC30A9, NMT2, VCPKMT, CHMP2A, RNF139, B4GALT5, USP15, MYBBP1A, IRF8, MBD4, DHX29, NEIL1, ZFHX3, MMP25, PLEKHO2, MCM4, NOTCH2, PEX2, CRNKL1, RRP9, PRG2, TCL1A, MTMR9, CDKN1B, APOBEC3C, LPXN, PEX1, RRP12, AKR7A2, AVPI1, IGLL1, TERT, ICOS, EIF3B, KRT5, TPSB2, EXOC2, CEP295, FAM13A, IRS1, G6PC2, HOXC6, PPP2R1B, AAR2, SEPTIN2, ATP6AP1, HSPA1A, NF1, SLC6A4, NOLC1, CRYBB2, ASXL1, TRA2A, CDC14A, CIB1, NELFCD, RIN2, S100A10, PFKM, BEX1, WNT5B, FIS1, SCML1, CD4, SPA17, NDUFB7, CLIP3, CYTIP, TAF6L, DIO2, PRB4, IFNGR1, SEMG2, RFPL2, NLRP3, CTSO, MAP2K1, EIF2S1, GULP1, RNASET2, TRAM2, CYP1A2, FOXN3, RBM3, CCNH, CRISP3, OLFM4, DNASE2, GSTM1, KLF9, CHD3, WFDC1, TALDO1, LAMP1, PDZK1IP1, NUP210, ELF4, UPF3A, ORM1, NUBPL, MAP4K5, LY86, GLO1, PLXDC1, TBL1X, DIAPH1, ARHGAP32, SGPL1, TRIM10, POLR1B, N4BP1, DLK2, GLOD4, MPDU1, LRP8, SNX3, TAGLN, LGALS8, WBP11, HMGN5, JRKL, SNW1, STATH, PLA2G7, ZBTB20, CYP4F3, AFDN, SPN, BCL2, AP1B1, PNOC, ORAI2, CCNA1, HNRNPA1, ELMO1, TRIM58, RAB20, THRA, MYL4, PEG10, TMF1, RCAN3, DEGS1, FAM20B, GDAP1L1, SERBP1, PIK3R1, MTOR, MAP3K20, GYPB, P2RY10, METTL3, ST7L, RUFY3, RFC1, NASP, CTSE, QKI, DBT, CDC25C, NPRL3, DYNC1H1, PPIE, XRCC6, TAF1C, PRSS22, SLC12A9, COQ4, HSPA14, CDC37L1, CYLD, CITED2, PKN2, DYNLRB1, PLPP2, DRAP1, MSH6, GNG10, FCN3, CHRNE, GATD3, DDX18, CASP9, ELANE, ACOT7, ENTPD6, ZEB1, REPS1, FOXC2, MEPE, SMC1A, VDAC1, FUT1, YY1, BRMS1, NELL2, HRK, FXYD5, TPCN1, LRRC41, SULT1A3, HLA-DQB1, ARL4C, MRPL11, ARL5A, KRR1, KLF12, H2AC14, AIFM1, ASMTL, CIRBP, UBXN4, BTRC, ENTPD4, FASLG, LDLR, SERPINF1, EXOG, FCMR, RABGGTA, POLR2E, PHKB, BBX, PLCB3, RAPGEF2, BIRC3, PQBP1, TRAK1, PTPN4, EPOR, SUSD6, TCF7, PRUNE1, S100A8, TNFSF8, PBX2, MAPK7, CYP2A6, TMEM14B, HDAC3, ZER1, ARHGAP33, RPS6KB1, COL17A1, TIAM1, EIF3M, HEBP2, TMEM187, DDX27, MAN2A1, MARCHF8, KRT23, NT5E, VCAN, NFATC3, PGK1, SLC7A6, IPO5, IL10RA, CEP135, SPOCK2, AHR, FBXO7, HBS1L, CDK5RAP3, ELF2, USP16, RGS14, ARF3, AGPAT2, EFCAB14, E4F1, SKAP1, EMID1, PPIA, SMOX, STAM2, CHRD, DHX9, RPS6KA4, ITPR3, NXT2, POU6F1, BIK, SH2B3, KAZALD1, SCD, STK11, CHEK2, SERHL2, SLC1A5, CD47, LDLRAD4, BAMBI, ANAPC5, CAP1, EPS8L1, GTPBP1, LTBP1, IKBKB, TMEM165, C6orf62, EPCAM, ABCF2, ZNF331, HEMK1, CD36, GNLY, CPSF4, ELAC1, TMEM243, SLC25A21, VAPB, PSAP, PPP1R11, CEBPE, SUGP2, NR1D2, CST4, ARPC3, PARVB, PRKD3, GOSR2, IL18, ABCC6, GCA, SH3GLB2, S100P, ITGA4, SNRK, MINPP1, KIR2DL4, PLAAT3, LRPPRC, UCP2, MAU2, RNF25, DR1, PSMB1, SPTA1, HMGN4, PHC3, KPNA1, RWDD2A, MAF, CHD8, SDF2, SLC3A2, EWSR1, PWP2, BIN2, IFITM2, EVL, MGMT, ATP9A, MSRB2, RAD17, CD7, CTSB, LGALSL, PANX1, BCKDK, RNASEH1, MYG1, BPI, USP7, CHI3L1, GLTP, WDR83OS, CD28, RGS5, MSH3, SNX11, WNK1, GMFG, BCL11B, RDH11, LGALS2, TFR2, FCGR3A, PPOX, POFUT1, TREX1, PCDHB12, TNFRSF13B, RTN1, RNF19A, POGLUT2, CDK2AP1, RFC5, BACH2, BTG1, ARIH2, HEXA, CENPN, BPGM, KLF11, MAX, PPP1R7, RUVBL1, FUBP3, IL7R, KRT10, USP6NL, BCAT2, CCR7, P2RY13, SERPINE1, HLA-DMA, PER1, MAGED2, ANKRD10, COX7A2L, SIGLEC5, TRIM23, CXCR4, PLEKHG3, ICAM2, GLUD1, SSBP1, CHST8, BUB3, KLF6, CD40, CAPN3, SBNO1, GNRHR, MIA2, RCE1, NID1, AHSP, CCND2, HSD17B11, GTF2I, RIMS3, ARHGAP8, SSBP2, MAP3K11, STS, PDE4B, CCDC177, MSRB1, RPL17, NLRP1, ZNF3, NAA15, CD79B, AGAP1, CEBPA, PTH2R, CNN2, CUL4B, TBCC, CMKLR2, CIITA, BAZ1A, CASK, TRAF4, MOAP1, TOR1A, OGA, CAMP, PI4K2A, FASTK, GOLGA1, SYTL2, WDR46, GCLC, INPP1, CTH, CAMK1, PRKX, CELF1, TNFRSF21, GAS7, NME3, MAN2C1, PRKAG2, DPP4, GABRA6, IGFBP2, ALAS1, GPI, SNX4, ZDHHC13, PRRX1, CACNA2D3, CYP3A4, PGM1, SIGLEC7, GADD45A, LIN37, FBXW4, C1RL, UTRN, RYBP, ENC1, GABARAPL1, FYN, GUK1, ATG3, CHMP5, SPATA1, CCDC6, RUBCN, RNF103, BICRAL, SPTLC2, VPREB3, NGLY1, MGST3, SPSB3, CXADR, CTSC, OSBPL3, SLC37A4, BIN3, UGP2, FOXO1, COL6A1, LDB3, ATP8B1, FUS, G3BP2, MYOM2, SLC7A8, PHTF2, YAP1, LILRA4, UMOD, CRY2, AQP3, MAPK1IP1L, TJP3, SKI, CTSS, GNG5, GOLGA6A, TUSC3, LPP, DDX3X, VEGFB, GSTA1, METAP2, CCDC88C, SRSF10, ARHGEF2, SLC6A2, DYNLT1, VPS13A, HAAO, CAPN2, KLRG1, MRPL9, TDP2, SRD5A2, HEXB, ARPC5, AZU1, STX3, CA3, MEGF8, RPL10, RRM1, EMILIN2, HS2ST1, CAV2, NCOA3, GNAZ, SFPQ, ANXA4, CD160, PWP1, GTF3C2, ATP9B, IFI16, EPHB4, SGK1, TAL1, SLC16A1, TREX2, H2BC17, RBM38, HCN3, BLVRB, TAF9B, CLIC1, LAMP3, PPIL2, RABGGTB, SLC35E1, SEPTIN5, SH3BP4, BTAF1, SRD5A1, MS4A5, MBTD1, MAGEC3, SENP6, TREM1, ZKSCAN3, ARMC8, KCNA3, TLK1, EIF4B, HBEGF, ORMDL2, DOK1, HNRNPDL, WDR7, CPVL, STK4, SLC25A6, SH3BP2, TMPO, PGRMC2, MALT1, HLA-DOA, QPRT, PLAUR, CEACAM8, SH3BP5, IFRD2, GTF2H3, AP4M1, TNFAIP3, VAT1, SC5D, CYTH1, KAT2B, GSTZ1, RAB27A, MYT1, PRKCSH, EMC2, ZFYVE21, MAP3K2, PDE6D, GAGE4, ZNRD2, PRPSAP1, NACA, TOMM70, ZBTB1, TM9SF4, SLC19A2, SKIL, CHST2, DIS3, ELOVL5, CS, TENT4A, TMEM258, ECI2, MMP11, CCL18, DESI2, PATJ, IL15, GM2A, IDH3A, SLC4A7, GATA2, AKAP11, RASA2, GBE1, CXCR3, NNT, EPB42, DEFA1, KCNJ10, GLIPR1, ACADS, PDE8A, CST3, ZMYND8, SLC2A6, C2CD5, E2F1, NPEPL1, BTN3A1, AMPD3, CD74, CLTC, PPP4R1, MARCHF6, NEXN, PLAC8, SLC75A1, DHODH, CLCN3, NGDN, CDC42EP3, MRPS12, URB1, RAP2B, CALU, PCOLCE2, RAB5A, HYAL3, PRDX2, HLCS, CRY1, MZF1, RCC1, GRB7, CRIP1, GSN, PRKAR2A, EXOSC4, HNRNPD, MYH10, CPT1B, ZNF160, EIF2AK3, FUT4, DNTT, SYMPK, IL13RA1, FEN1, CAPRIN2, RHBDD3, SGMS1, MUC4, LRP1, TFRC, MARCKS, LRRN3, ARHGAP15, NIPBL, GTF3C3, SLC25A14, MAGED1, NT5C2, MYBL1, NDRG3, NR4A3, ECD, FHL1, CD22, ALDH18A1, HCCS, PSG3, FAXDC2, SGSH, SPRY2, MTFR1, MED28, ILKAP, NAGPA, SELENBP1, CEP350, OSER1, SAP30, ACTR3, F8A1, ICA1, PAM, CD83, TPP2, RGS19, WDR19, DLAT, BATF, PSMC3, DUSP4, KLK2, STAT6, DIAPH2, KLRB1, MBD3, HLA-DQB2, CDK17, UBE2E1, GYPE, CLEC2D, FMO5, CTIF, DYNC1LI1, MTO1, MAMLD1, AKAP9, P2RX7, VASH1, SEPHS2, ME2, CSGALNACT1, USP14, CDC27, ALAS2, MKRN1, NKTR, PDCD4, HMGN1, TCF3, EREG, STRADA, CD79A, PCSK5, NAGA, SRSF11, CCR1, SRPK1, ICAM3, TNNC2, CHD1, CD63, GALNT14, DDX47, GATA1, NR2C1, ROR1, SETD2, SERPINB9, USP11, EPB41L4A, HIVEP2, SUPT20H, PRDM4, HADHA, CCPG1, GYG1, SLC38A1, MAP4K1, AOAH, TPK1, ARHGEF12, SECISBP2, STBD1, AP3B1, FCAR, HPR, NR3C2, ERCC3, DNPEP, HAGH, NUP88, DHX57, HAPLN2, CD6, PDS5B, CST7, RUNX3, ANXA2, RHCE, BBOF1, DNAI2, ARPC2, CYB5R4, ERCC8, DCAF11, HMBS, VPREB1, OGFR, KIF13A, MSL3, TXN2, SEC24D, PDCL3, PA2G4, CEACAM3, PLAU, TACSTD2, PEX16, TNS1, FXR2, ATP2B1, PBK, SLC2A5, ZNF79, USP46, CA4, NOL7, HLA-DOB, DACH1, IFI30, USP34, RACK1, IPO9, UGT2B15, CCNT1, H2BC21, SEC11A, HIC2, FOXO3, MFN1, CANT1, NDUFA5, ZNF335, GZMM, MYOD1, FTSJ1, TDRD7, GNA12, RAB35, TCERG1, LAMP5, SLC18A2, GNE, KCNH2, ATP8B4, FAM153A, FNBP4, PSKH1, STAU1, AAK1, GTF2H2, RALGAPA1, LGALS1, IDS, RAC2, TNXB, PTGER3, ICOSLG, CLEC11A, ERLIN1, POLM, BUD23, SYNCRIP, SKP1, ALDH3B1, KLF4, LASP1, USP36, SRSF8, ESS2, TFPI, NUCLEOLIN, U2SURP, NDUFA10, NDFIP1, H2AC8, PPID, POGLUT1, BLK, GNAI3, ST3GAL5, MMP9, TGFBR2, TMEM63A, ANKRA2, SPART, KLHDC3, AMFR, CLEC7A, SERPINB1, PRKDC, DYSF, R3HDM1, IRS2, PPP1R16B, IL21R, AP2S1, EFS, SMARCC1, CYRIB, CD44, PTPN11, RFX5, MAP3K12, ARID5B, TNFRSF10C, PLEKHA1, CLIC3, RNF144A, PGF, HNRNPM, AP3S1, ZBTB43, APOL3, CD19, KDELR3, MAPRE2, ZNHIT1, SLC5A6, CYB5B, POLR3E, GLG1, SEC14L2, URI1, RALB, RBM5, KRT86, HLA-DQA1, PDE4A, C7orf25, TLE1, PTGS1, DRG2, ATP6V0E2, MLXIP, NXF3, PAX5, SPON2, RNASE3, MRPL18, ATRN, NFATC4, ODC1, CLASP2, MECR, FBP1, MBNL1, PLXNB2, CD1C, PPT2, PRKCH, EDRF1, EPB41, ADARB1, RHAG, CTNNA1, TRIM3, HNRNPR, SRSF6, LCN2, ABI2, MS4A1, N4BP2L2, KIF20B, MLLT10, BAG1, NR1H2, GOLGA4, CSF1R, BLTP2, NIPSNAP2, DHX34, KIF22, DAZ2, SAMHD1, KLHL7, ADGRG3, METTL13, NUDT3, ZC3HAV1, EPB41L3, PAIP1, H2BC9, MYCL, CLTA, ZHX2, STOM, NFU1, WSB1, RPS14, SNRPN, RUBCNL, XK, TRAM1, ARHGAP26, KRT1, FLI1, PRKAR2B, ARL6IP1, UBE2G2, TRA, PML, COX11, SRRT, EED, LHPP, HSPA4, C3AR1, LIN7A, NYNRIN, PCNX1, COQ7, CTSG, PDCD6IP, ERO1B, FBXW7, EIF5A, MTCH2, RPS27L, MCL1, TSPAN5, RND1, TRIM44, SIRT4, TTLL5, COPS6, TUBGCP2, MYL6, PSME4, CDC25B, PPP1CC, SHPK, PTS, TRPA1, CUL1, NVL, CRTAP, TRAPPC10, CDK11B, SLC16A7, FLAD1, EZR, RRAGD, TYMS, DCT, EIF3A, MPZL1, CARM1, ABCC8, SLC25A37, PTPA, ARFGEF2, MATK, SLC20A1, PUDP, USP49, ACSL3, DHRS4, BECN1, GNB5, GCC1, TNFRSF1A, CCT6A, CEACAM21, DDX39A, VPS45, RDH14, PHF20L1, EIF1, H3-3A, APLNR, MCM7, EPX, PER2, RAG1, CAT, ITFG2, PTPN9, PSMD4, XPNPEP1, ADAMTS2, ANP32E, DDX51, SLC2A14, PATZ1, ASGR1, CLC, GNA11, KLHL28, ZNF451, H3C8, PRKAR1B, CNIH4, THEMIS2, RRP1B, ZG16, H3C4, COX6B1, HMGN3, SEMA4D, PICALM, FGF9, DUSP1, KPNA5, NUDT15, ARL6IP4, TRAPPC3, FECH, NBPF14, PIP4K2A, FASTKD2, NUP160, PLEC, PYGL, NF2, KAT8, SLPI, APLP2, NR4A2, BLNK, PRPF31, LSM4, OR3A3, INSIG1, ANXA6, LIPA

Column: tog-2008-137.nxml--Gene_symbole
Caption: reference. Several genes were expressed differently in normal bone marrow, RA and advanced disease (**Table 2**)  Top genes differentially expressed in Advanced Disease (RAEB and RAEBT) compared to RA compared to normal bone marrowUp regulated genes:HIST2H2BEMAXHIST2H2AATNFRSF1AHIST1H2BGARHGEF2SNX19C1RLH2BFSHIST1H2BFDown regulated genes:ASGR2RNASE4IDH3BEPB41L3TGFBICSPG2KIAA0399 (ZZEF1)FLJ22222IL15CLIC3
Genes (16): IL15, H2BC21, ARHGEF2, IDH3B, H2AC18, RNASE4, SNX19, H2BC12L, TNFRSF1A, EPB41L3, VCAN, MAX, ASGR2, C1RL, TGFBI, CLIC3

Column: Bar_SuppTable2.xls-Sheet1-Unnamed_2
Caption: in the CD34+ cells from MDS patients compared to CD34+ cells from healthy donors (**Supplementary Table 2**)  MDS (multiple groups) vs NBM CD34+ cells
Genes (1110): PDE6B, NDUFS7, SIGLEC6, AGXT, GADD45GIP1, SPAG8, RPS15A, GP2, CD2BP2, MPHOSPH9, PLEC, TAF1, PSMB10, MSH3, REL, EDAR, NXPH3, ALG6, HS2ST1, LDHC, PIGB, SEC24A, PRODH, NMT1, RRAS, DIAPH3, GRK5, PPP6R2, MPPE1, CCR8, CLEC1B, DHFR, PCGF1, ARF6, KCNK12, HDGFL3, FOLH1, RPL38, PI4K2A, EIF3B, NGB, AP2S1, PRDM11, TSPAN8, EGR2, TCF20, NCOA3, PML, AGRN, MCM3AP, CACNA1G, SPRR2B, PTN, PLXNB2, TSKS, IFI27, CHRNA3, DHRS2, ZKSCAN8, C1S, RPS14, EPOR, FSCN3, CAMKK2, PLAC1, SULF1, SNX1, PEX6, SF3B1, USP5, ECI1, RPL11, RIOK3, CXCR5, ANGPTL2, KCTD20, ACIN1, CCL2, CYB561, PLCL2, CGA, MAPK3, CTSB, LGMN, APPBP2, SCAMP1, CDC5L, CTSL, KIZ, FZD4, LPIN1, B3GALT5, KAZALD1, FOLR1, RPL37, METTL3, GALNT12, AZIN1, POU4F2, CSF1, BCAN, SRSF7, ABCB6, CACNA1I, DCT, PKNOX1, H3C6, PFKL, BGN, PPRC1, KRT7, IFNA5, EDF1, PGRMC2, CANX, ZNF75D, ADGRD2, CLCA2, MMP7, H4C2, DVL3, BPGM, CD28, PSG6, ST3GAL2, LGALS14, L3MBTL1, CDC42EP4, DDX31, DLK1, BFSP1, KRT2, NTRK3, ANP32E, FBLN1, ZNF415, ITPK1, TUBB, WDR13, RPL28, ERGIC3, RRM1, AUTS2, FAM234B, CACNA2D1, RRH, DENND2A, MCOLN1, CNPY2, SPR, PLAG1, MYCL, ATP13A2, AIF1, CCL18, HEMK1, CDR2, CES1, TIE1, SENP2, LGR5, RLBP1, RGS10, SLC30A1, SDC2, HNRNPL, ELAVL4, SOD2, YAF2, PRB1, SEMA5A, APBA3, CPB1, FRAS1, GSDMB, PDCD2, MVK, SFRP4, HAO1, CRYBG2, TMBIM6, KCNJ5, ACTR2, OPN1SW, STOM, AFF2, CUL7, MTMR1, H2AX, RAD23A, KCNJ15, USP2, CILP, IL12RB1, PEX10, MSH4, SIAH1, CADPS2, SIRT6, SPRY4, EIF5B, BMP8B, NLGN1, ZDHHC14, PPP2R1B, H3C11, MZF1, TBXA2R, FLNA, SLC2A8, MAP1A, AMH, CNKSR2, BMP6, TLK1, KLK7, PMAIP1, TRAF4, RPL29, SYT1, GNA13, RPL24, OPHN1, SLC25A40, SIX2, CDK11A, CNTFR, RPL19, HMGN1, KRT86, NR2C1, RPS11, ARPP19, CA14, PHOX2B, BAIAP2, TRPM4, TNK2, KPNA1, TBC1D1, PRND, CDK5, SLC2A14, TMEM165, UBAP1, LDLRAD4, WWC2, FASTK, ZMYND10, ADRA2C, EML2, MID2, ABCD2, TPM2, PPIE, SLC2A3, CCL8, TRAPPC12, NFKB2, HSPBP1, IKBKB, STK38L, SYT12, PLLP, CDC14B, MYL3, CYP2C18, SHROOM2, GRM1, KLRD1, FCN3, MBNL2, ITPR1, MAB21L2, TCF4, B4GALT7, FGF8, ADARB1, DNPEP, PTX3, OR1F1, PANK4, MTAP, GTF3C5, TAS2R16, BRWD1, HSPH1, CUL4B, SLC35D2, CDO1, CALR, IFITM1, NARF, PIWIL2, HNMT, PSG4, MMP27, A1CF, MAD1L1, TEK, WSB1, ERCC2, DNPH1, VIPR1, GRM3, GFAP, SECTM1, UGT2B15, AKAP13, TMEM259, EPS15L1, LBH, IFNA14, SMPDL3A, SERPINA3, AKT2, RPLP2, SMARCE1, PEX16, SLC35D1, PTGS1, TIAM2, CEP68, C6orf62, TASOR, RAI1, NDUFB7, MRPL34, SERBP1, RAMP3, EIF4E2, AOC2, ARHGAP1, SMURF1, ENSA, MED25, NYNRIN, GLRX5, OTOR, STAB1, GPX1, NEK1, DAPK3, ADAM21, EPPK1, CD83, EZH1, MYH14, ZMIZ1, SUPT6H, CD7, PFKFB2, RAPGEF5, DTNA, SCHIP1, REPIN1, APOE, LUZP4, KLF6, TSKU, ENO2, URB1, CA7, GLRX, GYPA, PDLIM4, HEBP1, EPB41L4B, NDST4, RPL31, CEP104, C4BPA, TNS3, CPSF1, PLPBP, BMP3, NPY5R, DLX4, RPS12, ARID5B, HSPA6, CA1, POLD4, SASH1, TUBGCP3, TRPM1, LDLR, TSC2, GET1, CLTB, MSH5, PDE4DIP, DHPS, GRSF1, ZNF141, MEF2B, KLF9, ATR, ZFPL1, ANGPTL4, ZNF205, NEBL, RPLP1, CHST4, HOXA11, GPR32, HEPH, IGL, LECT2, KIT, SEC23B, TNFSF8, MLX, DELE1, PLA1A, CAVIN2, CNTNAP2, GPLD1, RANBP2, SLC14A2, CNTN1, CTAGE1, HYAL1, SEPTIN7, PRPF18, HOXD1, CCHCR1, ENOX2, RPL23A, NFE2L1, PHTF2, BTD, H4C4, EPAS1, RNF39, LHX1, ZNF770, GPRC5C, GABRE, TMEFF1, FABP7, CDC14A, DMC1, IDH3G, ENO1, GSTA3, CAST, CEP170, CD3E, DNAH9, NPEPL1, DPT, USP18, SSTR4, TXNIP, NCAPH, LLGL2, SNN, GYG2, MTMR3, SDCCAG8, SOCS5, SLC19A1, CASP10, VPS41, SLC5A1, SMG6, AGRP, VRTN, OR10J1, GALNT2, BCL2, PHF11, GADD45B, ZNF484, SPDEF, ASCL3, ZBTB43, SBF1, PELI1, MLLT10, CH25H, AP5Z1, NR4A3, KIR2DS3, KCNH6, CSF2RA, CADM3, MPL, KIF20A, CDH9, PPARA, TFG, DLK2, MED13, RPS15, HLA-DPA1, EYA4, CEACAM7, MGA, CACNA1D, C21orf91, ASNS, TREX1, RPL17, PRDM2, AGER, MAP3K9, DNAJB1, RBM10, ENTREP3, ADCYAP1, RPL13, FZR1, TNPO3, TXN, HNF4A, MTR, WAPL, CARD14, URI1, GH1, KCNK4, HOXD4, HNRNPA0, MEGF8, MALT1, NPR3, DUSP6, CHORDC1, ETV5, SORBS2, JAG2, OTC, NRXN2, ACRV1, CREB3L1, HR, ASCL1, USP15, SOX2, GAPDHS, SERPINE1, MAS1, CASP9, PCDHA3, KMT2A, MED14, HOXB6, RPL14, SDHA, POMZP3, TIMP1, MAP4K1, RPL18A, MAGEA12, SLC25A11, CFP, DMTN, LEPR, AK1, FBXL8, HLA-DRB3, NAGPA, TDRD3, YWHAZ, CREBL2, AMOT, SUGP1, PTGIS, PPP1R16B, CSNK2A2, OPTN, PITPNA, DOK5, TBC1D2, TGFBRAP1, IFRD1, TNFAIP3, E2F6, ENTPD7, DICER1, TAC3, H3C10, MVP, PSG2, SST, PGA5, PDP1, MUC1, ICOSLG, CPE, MOS, GNAS, ADD1, CDKN2A, GRIN1, MIER2, RACK1, CD8A, CD84, DMWD, LSM7, SNX27, C3, WNT6, MRC2, CABP5, COL8A2, CCDC177, ANXA2, PTGER1, WFS1, ANXA8, PCYT1B, SEPTIN5, RIMS3, COL18A1, PCSK6, ADCY10, CDC42BPA, EPPIN, GLRB, RPS29, COMMD10, DDX54, PKD1, RRAS2, MAFB, MYH8, CDYL, BMP7, UBE2H, RAB1A, GFRA3, SFRP1, DVL1, MAX, FNBP1, TMEM183A, AMD1, RNF126, SMARCA4, ADCY9, RCN3, FTL, P2RX6, USE1, WDR4, ATP1B2, SLC39A8, IFI6, KEAP1, PGR, SMG7, SCGB1A1, CEMIP, CYSLTR2, ITCH, UGT1A10, SFSWAP, BMP5, ISL1, MEF2C, MASP1, PRRC2C, CCNG2, ELF1, FXYD6, CLIC4, HS3ST1, IL1R2, ITGB5, SLC4A2, CDK2, ARHGAP35, FRMD1, ZPBP, RPIA, EXOC3, RAB11FIP5, KRT37, ID3, NID2, TMEM176A, DDX3Y, SCUBE3, CXCR4, NCOR2, MCF2L, RPS6KA6, CCNH, PPP2R5D, WNT1, GTF2H4, KDELR3, MYO1B, LYPLA1, EGFR, FAXDC2, OR2W1, HSF1, WTAP, EXTL1, FUT5, FAM20B, RPS21, PPP2R2B, IRF2, ATP2A2, PTP4A2, CTSZ, HABP2, RUNX1, CANT1, PTOV1, GYPC, AOX1, ETFB, TMPRSS5, HSD17B8, STX1A, CDC25C, TFAP4, HCAR3, NFYC, GAS2L1, OSGIN1, NR6A1, TMPRSS11D, UVRAG, GK, POLR2A, MAP2K3, GRM6, THRB, BTG1, ABL2, HLA-DQB2, TRIP6, EIF4B, STK11, CXCL5, LYPD3, NCAN, CTDSPL, PERP, CSNK1G2, GNAQ, NRP2, CLPP, LAMP1, NGF, NDUFC2, BCL2L1, CBX6, GFUS, CD74, DRAP1, COPS8, NELL2, RCN2, HHEX, ETV1, CHN2, AP4M1, TAGLN3, LEP, CPA4, ZDHHC17, DAG1, TIAL1, TTR, FUT6, PHF3, APBB2, TAS2R1, C1QBP, SLC4A4, NFYA, CRYAA, DNASE2, RAD51D, YBX3, DDO, USP16, UPK1B, LARP4B, COL7A1, ABR, CLDN15, H4C8, IGHMBP2, SH3GL1, SEC14L4, CASR, DAPK1, SPARC, CDKN1C, NRXN3, SUMO2, ADAMTS7, TMEM176B, SLC6A12, ARL6IP5, CD244, RASGRF1, ENTPD3, ARRB1, SYN2, RPL18, ELMO2, DOK2, APH1B, GPR107, SFTPC, EVL, ATP5F1D, KAT8, DHODH, CGGBP1, CFTR, HTR3B, FRZB, TM7SF2, DDC, DEFA5, TNFRSF25, PLSCR3, CNMD, PTPN11, SRP72, TIMM44, NR5A2, COL13A1, NUAK2, H2BC13, CIITA, CHST1, TPMT, CDC16, ARID1A, CCR9, BIN1, USH1C, BRAF, CFD, AQP2, IFNA17, CPB2, ING2, CST1, POLRMT, PRKRIP1, EYA3, MAST2, RPL37A, YY1, HFE, PGK1, TGM2, ST6GALNAC4, COQ4, SLC17A1, ZFAND5, MAP1S, SMAD3, HRH3, SV2B, TAPBPL, COMMD5, STRN3, STK32B, ITPR3, SLC6A2, CALCB, AP2A2, SELP, LAIR1, PATZ1, TSC22D3, CSTB, TYRP1, PHF7, GTF3C4, WWOX, ABHD2, SLC37A1, SYNGR1, CRB1, CLSTN1, RPS23, ARG2, GNG3, SHB, ABCC8, MYH3, UBE2J1, ZFP64, QPRT, MBD3, RHOBTB3, SLC7A4, IFIH1, CLCN7, RASAL2, LAMA2, KPNA4, REXO4, DNAJB4, MYCN, BLZF1, NRXN1, MEF2A, CLTA, FAHD2A, TMPRSS4, PAX8, SSR1, LEFTY2, FMNL1, ACSM3, ACVR1B, KRT5, THOP1, MAP2K6, DNAJC28, GML, NLRP3, MAPRE1, PAM, APBA2, ADA2, SLC10A3, NCR3, FOLR2, FLOT1, DPEP1, TFCP2L1, TSHZ2, GPR137B, ITGB3, NAMPT, ITGA7, CTNNAL1, ATP11A, COL6A1, USO1, CD2, NPRL2, H4C6, AJAP1, CDK3, SAT1, VSIG4, MYG1, SMPD1, MYF6, ADH6, APOA4, VENTX, KCNF1, AGPS, KIR3DS1, PHYHIP, RPS19, SLC1A6, IKBKG, TMX4, BTN3A3, GAGE4, USF2, TCF3, DVL2, ZNF839, RARRES2, SYNGR4, RPL36A, SRSF11, CYP2A6, EIF3H, ATP2A3, SH3BGR, CDC42, PRPF6, MCL1, VPS13B, SERPINF1, MGAT3, RPSA, HPCAL1, PGC, FGFR3, CSNK2B, TEX15, PPFIBP2, NDUFA2, ST6GAL1, THRA, CYP2C9, CDC25A, POLR2L, MBNL1, ROBO3, KCNE1, GRHPR, CAMK1, NAT8, VMP1, SEPTIN4, ALDH3B1, NPC2, CPT2, TSPYL4, HSD11B1, XAB2, GPX4, DNAJC4, LPO, KIF5C, SULT1B1, WWP2, RPL36, HSPA1A, KLF15, PQBP1, SPAG6, PIP5K1A, FIS1, HNRNPD, SIGLEC8, TACR1, MAPK8IP3, SEMA4F, HIP1, HLA-E, RPL12, GAMT, OR6A2, HIVEP2, E2F4, PARD3, NOL7, FSCN1, STAT6, CST8, SPTBN5, NR1D1, DOP1A, ARHGEF6, SRR, INPPL1, GPRC5D, SFN, EZR, DKK1, FANCA, UCN, GLP1R, CD47, UTS2, PROZ, MAP2K5, CAPN9, SNX24, MYO1A, SLC23A2, DGKZ, CYP11A1, TTPA, PRUNE1, CYTH2, SGK2, VPS4B, ASF1A, MVD, S100A2, LIN37, PPP3CC, ABAT, MAGEE1, EPHB1, VPS28, PTMS, AKAP9, PDE4D, ASPSCR1, GRIN2A, ANKRD13A, USP33, CKS1B, RUNX1T1, CP, CABIN1, SDF4, HMG20B, PSME4, AKT1, NOP53, MMP12, DOLPP1, SIRT3, ZC3HAV1, MMP2, NEUROG1, NRG1, ITSN2, MYL5, MED12, NMU

Column: Bar_SuppTable3.xls-Sheet1-Unnamed_1
Caption: down-regulated in both the unselected and CD34+ selected cells (Table 1, full list in **Supplementary Table 3**)  OVELAPPED GENES (up/down regulated) in MDS multiple groups vs NBM (Mononuclear cells and CD 34+ cells)
Genes (88): SPAG8, KRT5, CYP2A6, PTP4A2, LDLR, NLRP3, TSC22D3, LAIR1, NYNRIN, STK11, ELF1, THRA, KRT86, CASP9, RIOK3, USP16, CD83, PTGS1, PTPN11, TNFSF8, SLC2A14, RIMS3, LBH, QPRT, CUL4B, MBNL1, MAX, USP15, CHN2, ABCC8, CAMK1, MYCL, COL6A1, PML, BTG1, RHOBTB3, AP2A2, CREBL2, PRUNE1, AMD1, AKAP9, PLEC, EZR, CDC14A, CXCR4, SRSF11, CCL18, ITCH, DTNA, KLF6, MCL1, VIPR1, KPNA1, DCT, HLA-DRB3, CDC25C, EPOR, SERBP1, MLLT10, LIN37, NR4A3, PPIE, PPP2R1B, KDELR3, CD3E, TNFAIP3, DMTN, EIF4B, WSB1, RANBP2, PDP1, PI4K2A, SLC6A2, KLF9, ITPR3, SLC35D1, KAT8, UGT2B15, CAST, PHTF2, CIITA, ZBTB43, NELL2, BPGM, ALDH3B1, RRM1, CLTA, RPS14

Column: Bar_SuppTable4.xls-Sheet1-Unnamed_1
Caption: genes were expressed differently in normal bone marrow, RA and advanced disease (Table 2, **Supplementary Table 4**)  Advanced Disease (RAEB and RAEBT) versus RA versus normal bone marrow
Genes (238): ARHGEF2, ZNF331, TGFBI, CTSE, INPP4A, LYL1, CES1, AREG, KDM2A, CHMP5, LAMP2, TCN1, CASK, NR4A3, H2BC21, RTN2, H2AC14, PSAP, CD36, FNDC3B, H2BC5, MYCL, SERPINB13, PCSK5, YY1, ZC3H15, CASP8, IDH2, ARPC1A, PLA2G7, PDE4B, UBAC1, ZNF24, CRNKL1, WDR83OS, CD86, GATA2, CTSB, AP2S1, LGALS1, ZEB1, CD14, PTH2R, H2BC9, RBL2, TOB1, CDYL, NUP160, FARP1, NCOR2, NIBAN1, PML, HDAC3, UBE2E1, H2BC17, NDUFB7, MALT1, FMO4, IRF4, TNFRSF1A, PRPS1, CLIC3, VDAC1, DYNLL1, CREM, SNAP23, H2AC8, VCPKMT, GZMB, UQCRC1, H3C4, PSEN2, MTOR, EZR, LSM4, EIF3M, ODC1, TMEM185B, KCNA3, TRD, ZNF202, FECH, THOP1, EPB41L3, TACR2, TREX1, ZFAND5, KHDC4, SLC4A7, PUDP, BUB3, SH2D2A, PTPA, SLC25A14, VCAN, H2AC18, NAGA, PLTP, HLA-DRB3, IL10RA, YME1L1, SCAND1, H3C8, PEA15, RCHY1, HEXB, PPP4R1, ATP9A, ZKSCAN3, CLCN3, EDRF1, MED21, HSD17B11, STK26, FAM8A1, RNASE6, PDE4D, RTN4, SMPD2, AP1S2, DPYSL2, RNASE4, TNFSF8, EIF4G2, SEC23B, FAM13A, SH2B3, TOR1AIP1, ARL4C, H2BC12, METAP2, SNF8, SLC16A6, KPNB1, BNIP1, PPID, SPART, ZC3H7A, VPREB1, IDH3B, GZMM, ATP6V1H, RGL2, TFPI, KLF3, ATF2, NMI, EXOSC4, TTC4, NLRP3, MAD1L1, JRKL, ST6GALNAC4, CD4, ABHD5, MYL4, IRF8, MGAT2, PRPF40A, TFRC, LGALS2, MC5R, STXBP3, PRKCH, SNRPB, BAG1, ARHGAP15, TRA2B, CDC25C, ASGR1, BLVRB, KDM5B, SCARF1, BACH2, NT5C2, SERPING1, BICRAL, FGFR1, ELMO1, ETS1, SNX19, TREX2, SLC25A21, ZFYVE26, IL15, ASGR2, ATRN, RAB3GAP1, CSNK1A1, NRG1, LILRA4, CD1C, TPCN1, ZNF189, DOCK10, CLEC7A, CD160, ADCY1, VEZF1, RHCE, STAB1, EIF2AK2, CDK2AP1, FIS1, ANGPT1, RRAGD, USP34, LY86, TAF9B, SLC7A7, UBQLN2, C1RL, TCL1A, TCTA, SIVA1, ARF3, TREM1, DRG2, KLHL7, PEG10, TIAM1, TRAM1, KIF3C, CCNA1, RNH1, MAX, RABGAP1, H2BC12L, AVPI1, TXNRD2, MED6, ADAP2, CACNA2D3, CST3, CREBL2, IL21R, MORC3, RASSF4
